Paper: PMC4913894
Source: Rummagene, which extracts columns of genes from supplementary tables. Genes are given as human symbols even where the study used another organism, and not in the table's order.

Column: grsb-10-2016-043.nxml--GENE
Genes (13): KIR3DL2 KIR2DS2 KIR3DS1 KIR2DL4 KIR2DS4 KIR3DL1 KIR3DL3 KIR2DL1 KIR2DS3 KIR2DL3 KIR2DS5 KIR2DS1 KIR2DL2
